Paper: PMC12338302
Source: Rummagene, which extracts columns of genes from supplementary tables. Genes are given as human symbols even where the study used another organism, and not in the table's order.

Column: medi-104-e43844.nxml-Table_1-Gene_names
Genes (5): BCL2, TP53, EGFR, AKT1, HIF1A
